Gene lists read by software from the paper's tables and supplementary files (Rummagene). Names were converted to human gene symbols, whatever the organism studied; row order is not kept.

Genes (16): CCL20 CCL5 CCL7 CCL8 CSF3 CXCL10 CXCL3 CXCL5 EPGN ESM1 IL1A IL1B IL1RN IL7R INHBA OLR1
Column: JCMM-24-6596-s001.docx-1-Gene_symbol
Caption: μmol/L or si‐p120 (100 nmol/L) failed to increase the ECD of rabbit corneas (Figure **S1**)  Supplementary Material  Click here for additional data file

Paper: PMC7299697
